Source: Rummagene, which extracts columns of genes from supplementary tables. Genes are given as human symbols even where the study used another organism, and not in the table's order.

Genes (32): TNFSF8, CCL4, ITGB1, NSA2, IGF1R, CCL20, TGFBR3, RIPK1, IGFBP2, IRF8, IL2RA, TNFSF15, IGFBP1, TGFBR2, IGF2R, TNIP2, ITGB3BP, TIPE1, TNFRSF19, IGF2BP1, CXCL14, SEMA3D, NMRK2, CCL1, SEMA3A, CNOT10, TNFSF10, IGF1, ITGB5, ITGA8, CLC, IRF1
Column: 1471-2164-13-278-S2.xlsx-Sheet1-Unnamed_2
Caption: of differentially expressed miRNAs were predicted by the miRNA target prediction algorithm miRanda 3.1 [**2**]  Additional file 2Table S2. Immune related targets of differentially expressed miRNAs  Click here for file

Paper: PMC3496578
